Paper: PMC11780166
Gene lists read by software from the paper's tables and supplementary files (Rummagene). Names were converted to human gene symbols, whatever the organism studied; row order is not kept.

Column: mmc2.xls-top50_markers_for_clusters_1-top50_markers_for_clusters_1; mmc2.xls-top50_markers_for_clusters_1-Unnamed_8; mmc2.xls-top50_markers_for_clusters_6-top50_markers_for_clusters_6; mmc2.xls-top50_markers_for_clusters_6-Unnamed_8
Genes (50): ASF1B, ASPM, BIRC5, BRCA1, BRCA2, C21orf58, CDC45, CDC6, CDCA5, CDCA7, CDK1, CDKN3, CDT1, CENPF, CENPM, CENPN, CENPU, CENPW, CHEK1, CLSPN, DTL, E2F1, FAM111B, GGH, GINS2, HMMR, KIFC1, KNL1, MAD2L1, MCM10, MCM2, MCM4, MKI67, NCAPH, NUF2, NUSAP1, ORC6, PCLAF, RAD51AP1, RBBP8, RRM2, TCF19, TK1, TOP2A, TPX2, TYMS, UBE2C, UBE2T, UHRF1, ZWINT

Column: mmc2.xls-top50_markers_for_clusters_2-top50_markers_for_clusters_2
Genes (46): ALDOA, ALOX5AP, ANXA5, CASP1, CCL5, CD3D, CD3E, CD3G, CD52, CD6, CHCHD10, CORO1B, CXCR4, DNAJB1, DUSP1, DUSP2, ERN1, GABARAPL1, GRAP2, HLA-DPA1, HLA-DPB1, IL32, IL7R, KLF3, KLRB1, KLRC1, KLRG1, LAG3, LAT, LYAR, MT1E, MT1F, MT1X, MYOM2, NCOR2, NICOL1, ODF2L, P2RY8, PTMS, PTPRCAP, RGS10, RPS4Y1, SPOCK2, TC2N, TNFAIP3, TOB1

Column: mmc2.xls-top50_markers_for_clusters_2-Unnamed_8
Genes (45): ALDOA, ALOX5AP, ANXA5, CASP1, CCL5, CD3D, CD3E, CD3G, CD52, CD6, CHCHD10, CORO1B, CXCR4, DNAJB1, DUSP1, DUSP2, ERN1, GABARAPL1, GRAP2, HLA-DPA1, HLA-DPB1, IL32, IL7R, KLF3, KLRB1, KLRC1, KLRG1, LAG3, LAT, LYAR, MT1E, MT1F, MT1X, MYOM2, NICOL1, ODF2L, P2RY8, PTMS, PTPRCAP, RGS10, RPS4Y1, SPOCK2, TC2N, TNFAIP3, TOB1

Column: mmc2.xls-top50_markers_for_clusters_3-top50_markers_for_clusters_3; mmc2.xls-top50_markers_for_clusters_3-Unnamed_8
Genes (49): AQP3, BACH2, BIRC3, CAMK4, CCR7, CD27, CD5, CD8B, CMTM7, COTL1, DGKA, EEIG1, FOXO1, GPR183, HELB, HIVEP2, IL6ST, IL7R, INPP4B, ITGA6, LDLRAP1, LEF1, LTB, MAL, MAML2, MAP3K1, MCUB, MYC, NCK2, NIPAL3, OXNAD1, PAG1, PDE3B, PIK3IP1, PIM2, PLP2, PRKCA, RCAN3, RGCC, RGS10, SERINC5, SH3YL1, STMN3, TCF7, TESPA1, THEMIS, TRABD2A, TRAT1, ZNF101

Column: mmc2.xls-top50_markers_for_clusters_4-top50_markers_for_clusters_4; mmc2.xls-top50_markers_for_clusters_4-Unnamed_8
Genes (50): ADAM8, AGTRAP, AKR1C3, ANXA4, AP1M1, ARF3, ASCL2, BECN1, C11orf98, CCL3, DDA1, EIF2B1, F2R, FCGR3A, FCRL6, GLUL, GPR108, HDDC2, HIGD1A, HLA-DRA, HLA-DRB5, HSH2D, IFI27L2, IGFBP7, INSIG1, ITGAX, ITGB7, KIR2DL1, KIR2DL3, KIR3DL1, KIR3DL2, KLRC3, KLRF1, LAIR2, LAT2, MIB2, MYOM2, NAPA, NBPF26, PCIF1, PRSS23, PRSS57, RAB1B, RAB24, RASSF4, RHOC, SAT2, SH2D1B, SYNGR1, WASHC1

Column: mmc2.xls-top50_markers_for_clusters_5-top50_markers_for_clusters_5; mmc2.xls-top50_markers_for_clusters_5-Unnamed_8
Genes (49): AFF3, ATP8B4, CAPG, CAPN12, CASD1, CASK, CNR2, COTL1, CXCR3, CXXC5, ETV6, FES, FUT7, FUT8, GAS7, GNAQ, GPR183, GSN, GZMK, HIP1, HLTF, HVCN1, IGFBP4, IL12RB2, IL18R1, IMMP2L, ITGAX, JAK2, KLRC1, KLRC2, NCAM1, ORAI2, PPP1R14B, PPP1R9A, QTRT1, RPE, RUNX2, SELL, SLFN13, SPTSSB, SSBP2, SYK, SYPL1, TCF7, TMEM65, TNFRSF18, UST, XCL1, ZEB1
